Paper: PMC9081566
Source: Rummagene, which extracts columns of genes from supplementary tables. Genes are given as human symbols even where the study used another organism, and not in the table's order.

Column: DataSheet1.docx-0-Supplementary_Table_1_OD_of_autoantibodies_of_OS_OC_and_NHS_Median_P25_P75
Caption: Click here for additional data file
Genes (7): GAPDH, STMN1, ENO1, TPI1, HSPD1, PDLIM1, NPM1
